Paper: PMC12015631
Gene lists read by software from the paper's tables and supplementary files (Rummagene). Names were converted to human gene symbols, whatever the organism studied; row order is not kept.

Column: SC-016-D5SC00851D-s001.pdf-1-Unnamed_5
Genes (11): RPS17, RPS18, RPS19, RPS20, RPS21, RPS23, RPS24, RPS25, RPS26, RPS27, RPS28
